Gene lists read by software from the paper's tables and supplementary files (Rummagene). Names were converted to human gene symbols, whatever the organism studied; row order is not kept.

Genes (135): CD151, ILK, KCNJ8, CD99, ADCY6, SGCB, TMEM59, TNS2, ABCD1, TRAK2, VAMP3, SEMA5A, SLC40A1, ACTR3, CLTB, SLC16A4, GEM, RGS11, SERINC1, INPP5A, PMP22, SNTA1, CD164, ANXA4, TNFAIP1, GLRB, BOC, KLHL20, CD44, GNG12, EPS8, IFIT5, NLGN1, RTL8C, PDLIM4, PLPP3, POPDC1, F3, RGMB, BTN3A2, RHOC, BMPR2, GNG11, SARM1, ASAP1, PLXNA3, TMEM115, LAMP2, ICAM5, CD58, TANC1, GRIA3, AXL, C1QTNF5, FAS, ITGB1BP1, HRH1, TSPAN9, CD99L2, ZYX, MRAS, MRC2, RAB40B, PTGIR, SCARF2, CHIC2, RAMP1, GNA11, TMEM50B, SLC20A2, GPR108, ARRDC3, SIRPA, PTK7, FARP1, SNTB1, SLC12A4, PKD1, IFNGR2, ANTXR2, PALLD, STIM1, HOMER3, B2M, ITPRID2, EMP3, PLA2G4C, KCNH1, FADS3, SGCE, HLA-B, ITGAE, CD59, NRSN2, ANO6, CD63, GPR137B, HLA-C, CAP2, PDGFRA, KCNJ2, GRK5, TBC1D9, ITFG1, ITGB1, MARCKS, ITGB7, IFNAR1, AMFR, HLA-F, RAB29, FLOT1, ADAM15, ADAM9, EMP1, MOK, ITGA3, HEG1, OSMR, CD47, SLC31A2, TM2D1, GPC1, PLXNB2, PAM, FAT1, DLGAP4, NT5E, IL6ST, RFTN1, RASA3, BTN3A3, ATP7A, IL13RA1, TM9SF1
Column: pone.0085419.s009.docx-0-Symbol
Caption: diagram of the three sets of genes (Figure 2A) revealed that 135 surface markers (**Table S1**)  List of surface markers that are downregulated in H9 ESCs and fully reprogrammed iPSCs compared to BJ fibroblasts, but not in partially reprogrammed cells. (DOCX)  Click here for additional data file

Genes (60): ILK, TLE1, AXIN2, SOX15, FZD3, PPARD, WNT5B, FRZB, RARA, TLE3, MAP4K1, CSNK1D, NR5A2, NLK, TGFB3, CD44, BCL9, SOX11, SMO, TGFBR3, KREMEN2, AKT1, SOX3, WNT5A, SOX2, PPM1J, FZD5, SOX9, ACVR1, WNT2, FZD9, APPL2, PPP2R2B, PPP2R3B, FZD6, TLE4, POU5F1, SOX4, RARB, FZD8, DVL3, SOX13, CDH1, CDH3, TCF7L1, BMPR2, TCF3, FZD2, ACVR2B, SOX8, FZD4, PPP2R5B, CSNK2A1, PPP2R2C, TGFBR2, LRP1, DKKL1, DKK3, DKK1, SFRP2
Column: pone.0085419.s010.docx-0-Symbol
Caption: well as one of 58 WNT pathway genes differentially expressed in fully reprogrammed iPSCs (**Table S2**)  List of Wnt pathway genes that are differentially expressed in H9 ESCs or fully reprogrammed iPSCs compared to BJ fibroblasts. (DOCX)  Click here for additional data file

Genes (5): SNAI2, NR2F2, NANOG, IL6ST, RGS4
Column: pone.0085419.s011.docx-0-Symbol
Caption: analysis to be high in BJ fibroblasts and down regulated in fully reprogrammed iPSCs (**Table S3**)  Selected genes that were differentially expressed in H9 ESCs and fully reprogrammed iPSCs compared to BJ fibroblasts. (DOCX)  Click here for additional data file

Paper: PMC3887044
